Paper: PMC13678492
Gene lists read by software from the paper's tables and supplementary files (Rummagene). Names were converted to human gene symbols, whatever the organism studied; row order is not kept.

Column: Supplementaryfile1.docx-4-Gene
Genes (7): CDH1, CDH2, CDH5, CREBBP, GAPDH, PTPRJ, SMAD4
